Gene lists read by software from the paper's tables and supplementary files (Rummagene). Names were converted to human gene symbols, whatever the organism studied; row order is not kept.

Genes (8): ABCA1 ABO CAV1 FNDC3B GAS7 PTPRJ RAPSN TMCO1
Column: emss-59965.nxml--Unnamed_4
Caption: most loci, except for CAV1 where effects were strongest in adipose and skin tissues (**Table 2**)  Summary of eQTL effects observed in three different tissues extracted from 849 individuals for SNPs associated with IOP*The SNPs listed are the same as those in Table 1GeneTMCO1ALDH9A1-CAV1ABCA1SPI1AGBL2

Genes (6): ABCA1 AGBL2 ALDH9A1 CAV1 SPI1 TMCO1
Column: emss-59965.nxml--Unnamed_9

Paper: PMC4177225
